Paper: PMC10643363 (part 8 of 13)
Source: Rummagene, which extracts columns of genes from supplementary tables. Genes are given as human symbols even where the study used another organism, and not in the table's order.

Column: 41467_2023_43123_MOESM4_ESM.xlsx-Supplementary_Data_12-Unnamed_1
Caption: abstracts, as well as the NIH Molecular Imaging and Contrast Agent Database (MICAD) comprising 453**1**  Supplementary Data 1-37
Genes (2074): ABCA1, ABCA4, ABCA5, ABCA7, ABCA8, ABCB10, ABHD12B, ABLIM1, ABLIM3, ABTB1, ABTB2, ABTB3, ACAP1, ACAP3, ACD, ACKR1, ACP7, ACSF2, ACSM5, ACTN2, ACVR1C, ACVR2B, ADAM11, ADAM12, ADAM22, ADAMTS16, ADAMTS18, ADAMTS2, ADAMTS3, ADAMTS5, ADAMTSL1, ADARB1, ADARB2, ADCK5, ADCY5, ADCY8, ADCYAP1, ADGRA1, ADGRD1, ADISSP, ADM, AFF2, AFF3, AFG2B, AGAP6, AHDC1, AHNAK2, AJM1, AK7, AKAIN1, AKAP12, AKR1C1, AKR1C2, AKT2, ALAS1, ALDH1A3, ALDOC, ALMS1, ALOX5, ALPK1, ALS2, AMBN, AMDHD1, AMER3, AMH, AMOTL1, AMT, ANGPT1, ANGPTL2, ANGPTL7, ANK1, ANK3, ANKEF1, ANKLE1, ANKRD18A, ANKRD18B, ANKRD34B, ANKRD34C, ANKRD63, ANKRD9, ANKS6, ANKZF1, ANO1, ANO3, ANP32E, ANXA2, AOAH, AOX1, AP1G2, AP5B1, APBA3, APLP2, APMAP, APOC1, AQP1, AQP3, AQP5, AQP6, AQP7, ARFGEF3, ARHGAP18, ARHGAP27, ARHGAP29, ARHGAP36, ARHGAP4, ARHGAP6, ARHGAP9, ARHGEF10L, ARHGEF33, ARID2, ARID3A, ARL9, ARMC3, ARMC7, ARMC8, ARPP21, ARRDC3, ARSG, ARSJ, ARTN, ARVCF, ASB16, ASCL2, ASIC4, ATAD2B, ATAD3B, ATAD5, ATL2, ATOSA, ATP11C, ATP2A3, ATP4A, ATP6V1G2, ATP8B2, ATRIP, ATXN2L, ATXN7L2, AVIL, AXIN1, AZGP1, B3GALT5, B3GAT2, B3GLCT, B3GNT2, B3GNT7, BACH2, BAG3, BAHCC1, BAIAP3, BANK1, BANP, BARHL1, BARHL2, BATF, BBC3, BCAR1, BCAS1, BCAT1, BCL11B, BCL6, BCL9L, BCORL1, BCR, BDH2, BEND3, BEND7, BEST1, BEST4, BHLHE22, BICD1, BICRAL, BMP1, BMP4, BOC, BRD1, BRICD5, BRPF1, BRWD3, BSPRY, BTBD3, BTG1, BTN2A1, BTN2A2, C11orf42, C11orf97, C12orf75, C14orf132, C15orf62, C16orf86, C17orf113, C19orf38, C19orf73, C1QTNF1, C1QTNF2, C1QTNF3, C1orf226, C1orf74, C20orf202, C20orf204, C22orf42, C2CD2, C3orf18, C6orf141, C9orf72, CA10, CA12, CA8, CABIN1, CABP7, CACHD1, CACNA1G, CACNA1H, CACNG2, CACNG4, CACNG5, CADM1, CADM3, CADPS2, CALB1, CALB2, CALN1, CAMK2D, CAMK2N2, CAMK4, CAMKK2, CAPN15, CAPN3, CAPN7, CAPS, CAPSL, CARD11, CARD19, CARMIL3, CARTPT, CASQ2, CASR, CATSPER2, CATSPERG, CATSPERQ, CBFA2T3, CBLB, CBLN1, CBLN3, CBX8, CCBE1, CCDC107, CCDC110, CCDC120, CCDC134, CCDC136, CCDC142, CCDC170, CCDC175, CCDC177, CCDC188, CCDC28B, CCDC68, CCDC7, CCDC78, CCDC80, CCDC85C, CCDC88B, CCDC88C, CCDC89, CCNA2, CCNG2, CCNJL, CCNL2, CCNP, CD24, CD247, CD2AP, CD83, CDC25B, CDC42BPG, CDC50B, CDCA4, CDH15, CDH18, CDH19, CDH22, CDH23, CDH6, CDH7, CDHR1, CDHR3, CDIN1, CDKN1B, CDON, CDR2L, CDYL2, CECR2, CELF1, CELSR3, CEMIP, CENPT, CEP120, CEP76, CEP95, CERCAM, CERK, CERKL, CFAP144, CFAP157, CFAP184, CFAP276, CFAP300, CFAP43, CFAP52, CFAP53, CFAP61, CFAP73, CFAP95, CFAP96, CFLAR, CGN, CHAC1, CHAD, CHAT, CHD1, CHD7, CHD9, CHD9NB, CHGB, CHODL, CHRD, CHST9, CHTF18, CIBAR2, CILK1, CIMAP1B, CIMAP3, CIMIP2B, CIROZ, CIT, CITED2, CKAP2, CKMT1B, CKMT2, CLCN5, CLCNKA, CLCNKB, CLDN2, CLDN3, CLDN9, CLEC4G, CLGN, CLIC6, CLIP1, CLK2, CLK4, CLMN, CLMP, CLPSL1, CLTCL1, CLTRN, CLVS2, CLXN, CMTM7, CNDP1, CNFN, CNGB1, CNIH2, CNKSR1, CNKSR3, CNMD, CNNM3, CNNM4, CNOT2, CNOT6, CNPY1, CNTLN, CNTN4, CNTN5, CNTN6, COCH, COL11A2, COL13A1, COL17A1, COL19A1, COL25A1, COL27A1, COL4A3, COL4A4, COL4A5, COL6A1, COL7A1, COL8A2, COLEC11, COLGALT1, COQ8A, CORO2A, CORT, COX6A2, CP, CPAMD8, CPLX4, CPNE7, CPNE9, CPS1, CPVL, CPXM2, CRABP1, CRABP2, CRACD, CRACR2B, CRAMP1, CREB3L4, CREBBP, CRIP3, CROCC, CRTAC1, CRTAM, CRTC1, CRY1, CRYBG3, CRYGD, CRYGS, CRYZ, CSDC2, CSKMT, CTBP2, CTC1, CTSH, CTXN3, CTXND1, CUL7, CUX1, CXCL5, CXXC1, CXXC5, CYB5A, CYB5R2, CYB5R4, CYGB, CYLD, CYP26B1, CYP27C1, CYP2D6, CYP2S1, CYP39A1, CYP46A1, DAB1, DAB2IP, DACH1, DACT1, DACT2, DAO, DAPL1, DAW1, DBNDD1, DCAF15, DCLK3, DCLRE1B, DCP1A, DCSTAMP, DCUN1D2, DDIT4L, DDO, DDX11, DDX31, DDX39A, DDX39B, DEFA5, DEFB1, DEGS2, DEK, DENND4C, DESI2, DFFB, DGAT2, DGCR8, DGKB, DGKD, DGKG, DGKH, DGKK, DHDDS, DHRS13, DIAPH2, DIP2B, DIRAS3, DISP2, DKK4, DLC1, DLX5, DLX6, DMBX1, DMKN, DNAAF1, DNAH6, DNAH9, DNAI1, DNAI4, DNAJC12, DNASE1, DNASE1L2, DNER, DNM3, DNMT1, DOC2B, DOCK11, DOK7, DOP1B, DOT1L, DPF3, DPT, DPYS, DRC1, DRC11, DRC3, DSCC1, DSP, DTX2, DUOX1, DUSP10, DUSP4, DUSP5, DUSP9, DXO, DYDC2, DYNLRB2, DYNLT5, DYSF, E4F1, EBF1, EBF3, ECE2, ECEL1, ECHDC2, ECHDC3, ECRG4, ECSCR, EDC4, EDEM2, EEF1D, EEF2K, EEF2KMT, EFCC1, EFEMP1, EFNA2, EGFL6, EGFLAM, EGR4, EHD1, ELAPOR2, ELAVL3, ELK3, ELMO3, ELN, EMB, EME2, EML1, EML5, EMSY, EN2, ENKD1, ENO2, ENO3, ENOSF1, ENTPD2, ENTPD3, ENTREP1, EOMES, EPB41, EPB41L3, EPC1, EPHA1, EPHA8, EPHB1, EPHB3, EPN3, EPS8, EPS8L2, ERC1, ERFE, ERICH5, ERN1, ESPN, ESRRG, ETNK2, ETNPPL, ETV1, EVI2A, EXOC1L, EXPH5, EYA1, EYA4, F12, F5, FAAH2, FAAP100, FABP4, FABP6, FADS6, FAHD2A, FAM110A, FAM117A, FAM131B, FAM131C, FAM163A, FAM180B, FAM193B, FAM20A, FAM20C, FAM216B, FAM222A, FAM229A, FAM237A, FAM81B, FAM89A, FANCC, FANCE, FANCG, FANK1, FARP2, FAT1, FAT2, FBLN1, FBLN7, FBP2, FBXL22, FBXL6, FBXO17, FBXO31, FBXO5, FCSK, FDXR, FEZF2, FGF17, FGF18, FGF20, FGF3, FGF5, FGF9, FGL2, FHDC1, FHIP1A, FIGN, FKBP14, FKBP4, FLCN, FLT3, FNBP1, FNBP4, FNDC1, FNDC5, FOXB1, FOXJ1, FOXJ2, FOXN2, FOXN3, FOXO1, FOXO3, FOXP2, FRAS1, FREM1, FRMD4B, FRMD6, FRMPD1, FRMPD3, FSTL5, FTCD, FUBP1, FUT1, FUT2, FZD10, FZD2, FZD7, FZD9, GAD2, GADD45G, GAL, GALM, GALNT12, GALNT13, GALNT14, GALNT5, GALNT7, GALNT9, GALR1, GAREM2, GARRE1, GAS2, GATA3, GBX2, GCH1, GCNT1, GCNT2, GDF10, GDNF, GDPD2, GDPD3, GDPD5, GFOD2, GFRA1, GFRA3, GGA2, GGH, GGTA1, GIGYF1, GINS3, GIT2, GJB3, GJC1, GKAP1, GLCCI1, GLCE, GLI1, GLRA2, GLS2, GMEB1, GMPR, GNAL, GNB3, GNG13, GNG7, GOLGA8A, GOLGA8B, GOLT1A, GPAT3, GPAT4, GPATCH8, GPLD1, GPR101, GPR149, GPR153, GPR158, GPR4, GPR52, GPR55, GPR6, GPR83, GPR88, GPRC5C, GPRIN2, GPRIN3, GPSM1, GPX3, GRAMD1B, GRAMD2A, GRB7, GRID2, GRID2IP, GRIP2, GRK4, GRK5, GRP, GSDMB, GSE1, GSG1L, GTF2IRD1, GTF3C4, GUCA1A, GUCA1C, GZMM, H1-0, H1-10, H2AC25, H2AL3, H2BC21, H2BC26, H2BC5, H2BC8, H3-3B, H3C4, H4C1, H4C16, H4C2, H4C5, HAUS3, HAUS5, HCN2, HCN3, HCN4, HEATR4, HEBP2, HECTD4, HELLS, HEXD, HEXIM2, HEYL, HFM1, HID1, HINFP, HIPK1, HLA-DOA, HLA-DPB1, HNRNPA1, HNRNPH1, HOATZ, HOGA1, HOMER2, HOMER3, HPCA, HPCAL1, HPD, HPDL, HPS4, HPSE2, HRK, HS3ST1, HS3ST5, HSD11B2, HSD3B7, HSF4, HSPB2, HSPB7, HYCC1, ICMT, IDNK, IDUA, IFFO2, IFITM10, IFNLR1, IFT57, IGDCC4, IGF2BP2, IGFBPL1, IGHMBP2, IGLON5, IGSF1, IGSF21, IGSF5, IGSF9B, IKBKE, IL11, IL16, IL17RA, IL17RE, IL20RA, IMPG1, INHBA, INHBB, INHBE, INO80, INPP5A, INPP5B, INPP5J, INSM1, INSYN2A, INTS11, INTS6L, IP6K2, IP6K3, IQCC, IQCN, IQGAP2, IRAG1, IRF6, IRX1, IRX2, IRX3, ISL1, ISM1, ITPRID1, ITPRIPL1, IVNS1ABP, JADE1, JARID2, JMJD1C, JMJD6, JMJD7-PLA2G4B, JPH1, KANSL1, KANSL2, KANTR, KASH5, KAT6A, KAZN, KCNA1, KCNA4, KCNA5, KCNAB1, KCNAB3, KCNC1, KCNC2, KCNC3, KCND1, KCND2, KCND3, KCNE5, KCNG2, KCNH2, KCNH4, KCNH5, KCNH6, KCNIP2, KCNJ11, KCNJ12, KCNJ13, KCNJ14, KCNJ2, KCNJ3, KCNK1, KCNK13, KCNK2, KCNK3, KCNK9, KCNN3, KCP, KCTD11, KCTD12, KCTD14, KCTD17, KCTD2, KCTD4, KCTD8, KDF1, KDM4B, KDM4C, KDM6B, KHDC4, KHNYN, KIAA0319, KIAA1614, KIF19, KIF25, KIF26B, KISS1, KITLG, KLC2, KLF11, KLF5, KLF7, KLHDC8A, KLHL1, KLHL13, KLHL17, KLHL3, KLHL41, KLK7, KMT2A, KMT2B, KMT5C, KRTAP5-1, LAMA1, LAMA5, LAMB1, LAMC2, LAMP5, LATS1, LBX1, LCAT, LCN8, LCNL1, LCP1, LDAF1, LDLRAD3, LDLRAP1, LEAP2, LEF1, LEMD1, LETM2, LFNG, LGR4, LHFPL1, LHFPL3, LHFPL6, LHX1, LHX5, LHX8, LHX9, LIMA1, LIME1, LIN7A, LIN7C, LIN9, LINGO3, LINGO4, LIPG, LITAF, LLGL2, LMBR1L, LMCD1, LMNB1, LMNB2, LMNTD2, LMO1, LNX2, LOC122539214, LONRF3, LOX, LOXHD1, LOXL2, LPAR1, LPCAT3, LRAT, LRCH1, LRMDA, LRPAP1, LRRC10B, LRRC37B, LRRC38, LRRC39, LRRC45, LRRC46, LRRC49, LRRC55, LRRN1, LRRN4CL, LRRTM1, LRTM2, LRWD1, LSMEM1, LURAP1, LURAP1L, LXN, LY6G5B, LY6L, LYG1, LYN, LYPD1, LYPD6, LYPD6B, LYST, MAB21L1, MACO1, MACROH2A1, MACROH2A2, MAGEL2, MAGIX, MAMDC2, MAMDC4, MAML1, MAML2, MAML3, MAMSTR, MAP1LC3B2, MAP3K12, MAP3K14, MAP3K21, MAP3K6, MAP6D1, MAPK15, MAPKBP1, MARCHF3, MASP2, MATCAP1, MATCAP2, MATN2, MATN3, MAU2, MB, MBD6, MBTD1, MCF2, MCF2L, MCM2, MCM5, MCM8, MCOLN3, MCTP1, MCU, MDGA1, MDK, MED13L, MEGF11, MEI1, MEIS1, MEIS2, METRNL, METTL17, METTL22, METTL25, METTL3, MEX3A, MGA, MGARP, MICAL2, MICAL3, MICB, MID1, MID2, MIER3, MIMS2, MINAR1, MINDY2, MINDY4B, MIXL1, MKNK2, MKRN2OS, MLXIPL, MN1, MNMIP1, MNS1, MOB3B, MORN1, MORN5, MOXD1, MPP3, MPP7, MPZL3, MREG, MRGPRF, MRI1, MRLN, MRNIP, MROH6, MRPL53, MSS51, MSTN, MSX2, MTCL1, MTCL2, MTHFD1L, MTHFD2, MTSS1, MTUS1, MUTYH, MXD4, MXRA7, MYADML2, MYBPC1, MYOT, MYRF, MYT1, MYZAP, MZF1, NAA16, NAA40, NAB1, NAB2, NALF2, NANS, NAT16, NAV2, NBPF1, NBPF15, NBPF8, NBPF9, NCOA5, NEFH, NEFL, NEFM, NEIL1, NEUROD1, NEUROD2, NEUROG2, NEXN, NFATC2, NFATC2IP, NFATC4, NFE2L3, NFIA, NFIX, NFKBID, NHLH1, NHLH2, NHSL2, NINJ2, NINL, NKAIN1, NKD1, NKX2-1, NKX6-3, NME3, NMS, NMU, NNAT, NOG, NOL12, NONO, NOP14, NOVA1, NOXA1, NPIPA5, NPIPB15, NPL, NPPB, NPPC, NPR2, NPTX1, NR2C1, NR2F2, NR4A2, NREP, NRG2, NRG4, NRIP2, NRK, NRXN2, NRXN3, NSD1, NSG1, NT5C, NT5C1A, NT5DC2, NTAQ1, NTF3, NTNG1, NTS, NUAK2, NUDT1, NUP188, NUP210, NUP85, NXF1, NXPH1, NXPH3, NXPH4, NYNRIN, OAZ3, OBSCN, ODAD1, ODF2, ONECUT2, OPALIN, OPN4, OR1F1, OR2H2, OSBPL5, OTOF, OTUB2, OTX2, OXSR1, P3H1, P3H3, P4HA3, PABPC1L, PACSIN2, PADI1, PAFAH1B3, PAG1, PAN2, PAN3, PAPPA, PAPPA2, PAQR9, PARD3, PARD6B, PASK, PATJ, PAX2, PAX3, PAX6, PAXBP1, PAXIP1, PBX3, PBX4, PCBP3, PCBP4, PCDHA10, PCDHA11, PCDHB15, PCDHGA6, PCDHGB7, PCDHGC4, PCF11, PCID2, PCIF1, PCLO, PCMTD2, PCOLCE, PCOLCE2, PCP2, PCP4, PCP4L1, PCSK9, PDCL3, PDE1B, PDE3A, PDE3B, PDE6B, PDE7B, PDE9A, PDGFRL, PDIA2, PDK2, PDLIM1, PDLIM2, PDLIM3, PDPN, PDRG1, PDSS1, PDYN, PDZK1, PEBP4, PEG10, PELI2, PENK, PER3, PERP, PHACTR2, PHC1, PHC3, PHF2, PHIP, PHKA1, PHTF1, PIAS4, PIK3R3, PILRA, PILRB, PIP5K1B, PIRT, PISD, PITPNC1, PITPNM1, PKD1, PKIB, PKNOX1, PKP2, PLA2G15, PLA2R1, PLBD1, PLBD2, PLCB2, PLCB3, PLCB4, PLCG2, PLCH2, PLCXD3, PLD5, PLEK, PLEKHA7, PLEKHA8, PLEKHD1, PLEKHF1, PLEKHG1, PLEKHG5, PLEKHH3, PLIN4, PLK5, PLN, PLP1, PLPP2, PLPP4, PLXDC2, PLXNA3, PLXNB2, PMEPA1, PNLDC1, PNMT, PNPLA2, POLB, POLD1, POLE, POLH, POLM, POLR1D, POPDC1, POPDC2, POSTN, POU2F1, POU2F2, POU3F1, POU3F4, PPARGC1B, PPFIA4, PPIP5K1, PPL, PPM1D, PPM1H, PPM1J, PPP1R17, PPP1R1A, PPP1R1B, PPP1R35, PPP2R5B, PRAG1, PRCD, PRDM10, PRIM1, PRIMA1, PRKAB2, PRKG2, PRL, PROK2, PROS1, PROSER1, PROX1, PRPF38B, PRPF6, PRR14, PRR16, PRR29, PRR35, PRRT2, PRSS22, PRSS27, PRSS3, PRSS35, PRSS51, PRUNE2, PTCHD1, PTHLH, PTK2B, PTMS, PTPN2, PTPN3, PTPN4, PTPN5, PTPN7, PTPRM, PTTG1, PTX3, PVALB, PWWP2A, PXN, PYCARD, PYDC1, PYGL, PYGO1, QRICH2, QSOX2, QTGAL, RAB33B, RAB37, RAB39A, RAB3IP, RADIL, RALGAPA2, RANBP10, RAP1GAP, RARB, RARRES2, RASD2, RASGEF1B, RASGEF1C, RASGRP2, RASL11A, RASL12, RASSF3, RASSF7, RBCK1, RBFOX3, RBL1, RBM14, RBM20, RBM38, RBM4, RBMS3, RBP1, RBPMS2, RC3H1, RCAN3, RCE1, RCN1, RDH12, REC8, RECQL4, REL, RELL1, RELN, REM2, RERG, RESP18, RET, REV1, REV3L, REXO5, RFX1, RFX7, RGL2, RGMA, RGS11, RGS14, RGS16, RGS19, RGS2, RGS20, RGS3, RGS8, RGS9, RHBDL1, RHBG, RHOD, RHOT2, RHOXF1, RIBC1, RIC8B, RIMS1, RIPOR3, RIT2, RMI1, RMND5A, RNASE1, RND2, RNF103, RNF112, RNF115, RNF122, RNF144A, RNF152, RNF19B, RNF207, RNF212, RNF43, ROBO1, ROPN1L, ROR1, RORA, RORB, RPE65, RPH3AL, RPS6KA1, RPS6KA4, RPS6KA5, RPS6KB2, RRAD, RRAGD, RSBN1, RSPH1, RSPH4A, RSPO3, RSPO4, RTL5, RTN4R, RTP5, RTTN, RUNX1T1, S100A10, S100A6, SALL2, SAMD10, SAMD11, SAMD14, SAMD5, SASS6, SAXO4, SBK1, SCAND3, SCG2, SCGN, SCIN, SCN1B, SCN4B, SCN7A, SCN9A, SCNN1A, SCNN1D, SCNN1G, SCRT2, SCUBE2, SCUBE3, SCX, SDC4, SDHAF1, SDR16C5, SDR39U1, SDS, SEC14L6, SEC31B, SEL1L3, SELENOO, SEMA3F, SEMA4G, SEMA5A, SEMA6C, SEMA7A, SEPTIN1, SEPTIN6, SEPTIN9, SETD1B, SETD2, SETD6, SEZ6, SF3A2, SFI1, SFN, SFRP1, SFRP2, SFRP5, SFT2D2, SFTPA2, SFXN3, SGCA, SGCG, SGF29, SGK3, SGPP2, SH2B2, SH3BP5, SH3GL2, SH3KBP1, SH3PXD2B, SH3RF2, SHCBP1, SHD, SHF, SHH, SHISA2, SHISA6, SHISA8, SHISA9, SHISAL1, SHMT1, SHMT2, SHOX2, SHPRH, SHROOM3, SIAH3, SINHCAF, SIPA1L3, SIRT7, SIX3, SKA2, SKI, SKOR1, SLC10A5, SLC13A3, SLC13A4, SLC14A1, SLC17A6, SLC17A8, SLC1A6, SLC22A3, SLC22A31, SLC24A3, SLC25A34, SLC26A2, SLC27A2, SLC27A3, SLC32A1, SLC35D3, SLC35F4, SLC37A1, SLC46A1, SLC47A2, SLC4A11, SLC4A2, SLC51B, SLC52A2, SLC5A12, SLC67A2, SLC6A5, SLC7A3, SLC8A2, SLC9A3, SLC9A7, SLF1, SLITRK6, SLN, SLX4, SMAD1, SMAD4, SMAD7, SMARCB1, SMARCD2, SMC1A, SMC5, SMCO2, SMCR8, SMG1, SMO, SMOC2, SMPD3, SMPDL3B, SMPX, SNCAIP, SNCG, SNRNP48, SNRPB, SNX7, SOCS1, SOCS5, SOCS7, SOD3, SOX13, SOX14, SOX15, SP1, SP4, SP5, SP9, SPAG6, SPAG8, SPARC, SPATA13, SPATA18, SPATA25, SPEF1, SPHKAP, SPIN3, SPINK2, SPINK6, SPINT1, SPMIP1, SPMIP4, SPMIP5, SPOCK2, SPOCK3, SPSB1, SPSB3, SPTB, SPTBN2, SPTBN5, SPTSSB, SPX, SRGAP1, SRGAP2, SRGAP2B, SRGAP2C, SRL, SRPK3, SRPX, SRRM3, SRRM4, SS18L1, SSH1, SSH3, ST18, ST6GALNAC5, ST7, ST8SIA3, ST8SIA4, ST8SIA5, ST8SIA6, STAC, STAG1, STAT5B, STC1, STC2, STEAP3, STING1, STK10, STK11IP, STK17B, STK26, STK32A, STOM, STOML3, STON1, STPG1, STRIP2, STRIT1, STUM, STX1B, STXBP5L, STXBP6, SULF1, SULT2B1, SUN1, SUPT20H, SUSD2, SUSD6, SV2C, SVEP1, SYBU, SYCE1L, SYNDIG1, SYNDIG1L, SYNE1, SYNE2, SYNE4, SYNGR3, SYNGR4, SYT12, SYT2, SYT4, SYT6, SYT9, SYTL1, SYTL5, TAC1, TAFA3, TAFA4, TAL1, TANC1, TARBP2, TBC1D9, TBL1X, TCF19, TCF7L2, TDRD6, TDRD9, TDRKH, TEAD4, TEKT1, TEKT2, TEKTIP1, TENM1, TENT5A, TEP1, TES, TESC, TET1, TEX26, TFAP2A, TFAP2B, TFAP2E, TFAP4, TGFBR1, TGM1, TGM3, TH, THRSP, THSD4, THUMPD2, TIA1, TIAM1, TIFA, TIGD2, TIGD3, TIGD5, TIMELESS, TIMP1, TIMP2, TIMP4, TINCR, TIPE3, TLCD4, TLE2, TLL1, TLNRD1, TLX3, TMC2, TMCO4, TMCO6, TMEM100, TMEM120B, TMEM131L, TMEM132E, TMEM144, TMEM145, TMEM158, TMEM163, TMEM178A, TMEM200B, TMEM229B, TMEM235, TMEM255A, TMEM266, TMEM39A, TMEM41A, TMEM45A, TMEM50B, TMEM51, TMEM61, TMEM63C, TMEM72, TMEM91, TMEM98, TMOD1, TMPO, TMPRSS5, TMT1B, TMTC1, TNFAIP6, TNK1, TOB2, TOMM70, TONSL, TOP6BL, TOR1B, TOX2, TOX3, TP53I11, TP53I3, TP73, TPBG, TPCN2, TPD52L1, TPM4, TPPP3, TPRN, TRABD, TRABD2A, TRABD2B, TRADD, TRANK1, TRDMT1, TRIL, TRIM11, TRIM17, TRIM21, TRIM28, TRIM3, TRIM32, TRIM46, TRIM52, TRIM62, TRIM67, TRIM7, TRIM72, TRMT9B, TRNP1, TRPC3, TRPC4, TRPM3, TRPM7, TSC22D3, TSEN54, TSPAN1, TSPAN11, TSPAN18, TSPAN2, TSPAN4, TSPAN9, TTC12, TTC39A, TTC39B, TUBA8, TUBB6, TUBGCP6, TUFT1, TULP3, TUNAR, TUT4, TXNDC11, TYRP1, UBAP1L, UBASH3B, UBL4B, UBN2, UBTD2, UCKL1, UCMA, UCP3, ULBP1, ULK3, UNC13C, UNCX, UNK, UNKL, UPF1, UPK1B, UPP1, USP24, USP28, USP3, USP42, USP44, USP45, VANGL1, VANGL2, VAT1, VAT1L, VAV1, VAV3, VAX1, VAX2, VIT, VN1R1, VPREB3, VSIG10L, VSIG8, VSX1, VTN, VWA8, VWC2, VWC2L, WASHC2A, WASHC2C, WDR38, WDR76, WDR90, WFDC1, WFIKKN1, WFIKKN2, WIF1, WIPF3, WLS, WNT11, WNT2, WNT2B, WNT3, WNT4, WNT5B, WNT6, WSCD1, WSCD2, XKR6, XKR7, XKR8, XRN1, XYLB, YJEFN3, YPEL4, ZBED4, ZBED6, ZBED8, ZBTB18, ZBTB34, ZBTB46, ZBTB49, ZBTB7C, ZCCHC12, ZCCHC14, ZCCHC8, ZCWPW1, ZDHHC22, ZFAND4, ZFHX3, ZFHX4, ZFP30, ZFPM2, ZFYVE28, ZIC1, ZIC2, ZIC3, ZIC4, ZIC5, ZIK1, ZKSCAN7, ZMAT4, ZMYND10, ZNF141, ZNF157, ZNF208, ZNF219, ZNF221, ZNF230, ZNF250, ZNF251, ZNF273, ZNF274, ZNF28, ZNF282, ZNF296, ZNF30, ZNF300, ZNF334, ZNF337, ZNF33A, ZNF34, ZNF347, ZNF354C, ZNF382, ZNF385C, ZNF385D, ZNF423, ZNF431, ZNF445, ZNF468, ZNF486, ZNF491, ZNF493, ZNF497, ZNF502, ZNF521, ZNF530, ZNF532, ZNF536, ZNF549, ZNF550, ZNF551, ZNF556, ZNF574, ZNF579, ZNF586, ZNF589, ZNF598, ZNF600, ZNF618, ZNF620, ZNF653, ZNF662, ZNF671, ZNF699, ZNF704, ZNF714, ZNF780B, ZNF782, ZNF789, ZNF79, ZNF792, ZNF8, ZNF816, ZNF821, ZNF823, ZNF841, ZNF844, ZNF852, ZNF891, ZNF93, ZP2, ZSCAN12, ZSCAN16, ZSCAN23, ZSCAN9, ZSWIM5, ZYX

Column: 41467_2023_43123_MOESM4_ESM.xlsx-Supplementary_Data_13-Unnamed_0
Caption: abstracts, as well as the NIH Molecular Imaging and Contrast Agent Database (MICAD) comprising 453**1**  Supplementary Data 1-37
Genes (456): ABCA2, ABCA8, ABTB3, ACKR3, ACOT11, ACSBG1, ACSS1, ACSS3, ACTA2, ACTG2, ACVRL1, ADAM28, ADAMTS1, ADARB2, ADGRF5, ADGRL4, ADGRV1, AEBP1, AHNAK, AIF1L, ANK1, ANLN, ANO2, ANO3, ANXA2, AOAH, APBB1IP, APCDD1, APOE, APOLD1, ARHGAP15, ARHGAP22, ARHGAP29, ARHGAP31, ARL4C, ARPP21, ARX, ASPA, ATF3, ATP10A, ATP13A4, ATP8B4, AXL, BACH1, BCAM, BCAN, BMP2K, BMPR1B, BNC2, BST2, BTF3, BTG2, BTNL9, C1QA, C1QB, C1QC, CABLES1, CABP1, CACHD1, CADPS2, CAMK2A, CARNS1, CAV2, CAVIN2, CAVIN3, CBLN2, CCDC107, CCN1, CD151, CD320, CD34, CD63, CD81, CDH20, CDH6, CDK18, CDKN1A, CDKN1B, CEBPD, CERCAM, CFH, CFL2, CFTR, CGNL1, CLDND1, CLIC1, CLSTN2, CLYBL, CMTM5, CNDP1, CNKSR2, CNN1, CNP, CNTN2, COBLL1, COL11A1, COL18A1, COL4A1, COL4A2, COL4A5, COL5A3, COL6A2, COL9A1, COL9A2, COLEC12, COMMD6, CPED1, CRACD, CRACDL, CRB1, CREB5, CRIM1, CRIP1, CRISPLD2, CSF3R, CSRP1, CSRP2, CST3, CYFIP1, CYYR1, DAAM2, DACH1, DDAH2, DDIT4, DES, DOCK1, DOCK5, DOCK8, ECE2, EFHD1, EGFL7, ELOVL7, EMP2, ENC1, ENTREP1, EPHA4, EPS8, ERG, ERMN, ETNPPL, ETS1, FAM107A, FAM107B, FAM177B, FBXL7, FBXO32, FERMT1, FGD2, FHL5, FLI1, FLNA, FOS, FOSL2, FOXO1, FOXP2, FRMD4B, FSTL4, FYB1, GAD1, GAD2, GADD45B, GIMAP7, GJA1, GJA4, GLDN, GLI3, GLIS3, GLUD1, GNA14, GNAI2, GPCPD1, GPR34, GPR37, GPR85, GPRC5C, GRAMD1C, GRAMD2B, GRIP2, HECW1, HEG1, HEPACAM, HERPUD1, HES1, HEY2, HEYL, HIF3A, HIGD1B, HIP1, HLA-C, HOMER1, HPSE2, HS3ST4, HTRA1, IER3, IFI27, IFI44L, IFI6, IGF1, IGFBP2, IGFBP5, ILK, INPP5D, IRF2BP2, ISG15, ISYNA1, ITIH5, ITM2A, JAG1, JCAD, JUN, JUNB, KANK1, KAT2B, KCNH7, KHDRBS3, KLF6, LAMA2, LAMA4, LAMB2, LAMP2, LBH, LDB2, LDB3, LEF1, LHFPL3, LIFR, LIMS2, LMO2, LMOD1, LPAR1, LPAR6, LPCAT2, LRIG1, LRP10, LST1, LTBP1, LUZP2, MAG, MAL, MAML3, MAP3K20, MAP3K7CL, MARCKSL1, MECOM, MEGF11, MFAP4, MFGE8, MFSD2A, MGP, MLIP, MMD2, MOBP, MOG, MRGPRF, MSN, MSRB3, MT1F, MYLK, MYRF, NAMPT, NECAB1, NELL2, NFKBIA, NGEF, NHERF2, NHS, NHSL1, NIBAN1, NKAIN3, NOSTRIN, NPL, NR4A1, NR4A2, NRG1, NTNG1, OAF, OLFM3, OLIG2, OPALIN, OST4, PALMD, PAMR1, PARD3, PARD3B, PCDH15, PDE1A, PDE3A, PDLIM1, PDLIM3, PDLIM7, PHF21B, PHLDA2, PHLDB1, PHLDB2, PIP4K2A, PLAAT3, PLCB4, PLD1, PLEKHH1, PLEKHH2, PLN, PLPPR1, PLS3, PMP2, PMP22, PNRC1, PODXL, POLR2F, PON2, POU6F2, PPP1R3C, PRDM16, PRELP, PREX2, PRODH, PSME1, PTH1R, PTP4A3, PTPRB, PTPRM, PXK, RALY, RAMP2, RANBP3L, RASGEF1C, RASL12, RBFOX3, RBMS3, RBPMS, RCSD1, RELL1, RGCC, RGS20, RHOA, RIN2, RNF144B, RNF152, RPL12, RPL18A, RPS12, RPS17, RPS27L, RUNX1, RXFP1, S100A10, S100A4, S100B, SAMSN1, SASH1, SATB2, SBDS, SCD, SCRG1, SDCBP, SEMA3B, SEMA5A, SERPINB6, SERPING1, SFMBT2, SH3BGRL, SH3GL2, SHROOM4, SLAIN1, SLC12A7, SLC14A1, SLC17A7, SLC22A10, SLC22A3, SLC24A3, SLC25A18, SLC30A1, SLC30A10, SLC31A2, SLC35F3, SLC38A5, SLC39A8, SLC4A4, SLC5A11, SLC7A1, SLC9A9, SLIT3, SLX9, SMOC1, SMTN, SOD3, SOX6, SPON1, SRGAP2, ST18, ST6GALNAC3, ST8SIA6, STK32A, STK33, STOM, STON2, STX1A, SV2B, SVIL, SYK, SYNE2, SYNPO2, SYPL1, TAFA1, TAGLN, TBC1D4, TBX18, TBXAS1, TCF7L2, TESPA1, TFPI, TGFB1I1, TGFBR1, TGFBR2, TGM2, THSD4, THSD7A, TIMP1, TLN1, TM4SF18, TMEM123, TMEM144, TMEM204, TMEM63A, TNFSF10, TNS2, TOB1, TPD52L1, TPM1, TPM2, TPM4, TTYH2, TUBB6, TYROBP, UACA, UBL5, UGT8, VAMP5, VCAN, VCL, VRK2, VSIR, VWC2, VWF, WDR1, WIF1, WTIP, WWTR1, XAF1, YAP1, YBX3, ZFHX4, ZFP36, ZNF385D, ZNF462, ZNF98, ZNRF3

Column: 41467_2023_43123_MOESM4_ESM.xlsx-Supplementary_Data_13-Unnamed_1
Caption: abstracts, as well as the NIH Molecular Imaging and Contrast Agent Database (MICAD) comprising 453**1**  Supplementary Data 1-37
Genes (461): ABCA2, ABCA8, ABTB3, ACKR3, ACOT11, ACSBG1, ACSS1, ACSS3, ACTA2, ACTG2, ACVRL1, ADAM28, ADAMTS1, ADARB2, ADGRF5, ADGRL4, ADGRV1, AEBP1, AHNAK, AIF1L, ANK1, ANLN, ANO2, ANO3, ANXA2, AOAH, APBB1IP, APCDD1, APOE, APOLD1, ARHGAP15, ARHGAP22, ARHGAP29, ARHGAP31, ARL4C, ARPP21, ARX, ASPA, ATF3, ATP10A, ATP13A4, ATP8B4, AXL, BACH1, BCAM, BCAN, BMP2K, BMPR1B, BNC2, BST2, BTF3, BTG2, BTNL9, C10orf90, C12orf75, C1QA, C1QB, C1QC, CABLES1, CABP1, CACHD1, CADPS2, CAMK2A, CARNS1, CAV2, CAVIN2, CAVIN3, CBLN2, CCDC107, CCN1, CCN3, CD151, CD320, CD34, CD63, CD81, CDH20, CDH6, CDK18, CDKN1A, CDKN1B, CEBPD, CERCAM, CFH, CFL2, CFTR, CGNL1, CLDND1, CLIC1, CLSTN2, CLYBL, CMTM5, CNDP1, CNKSR2, CNN1, CNP, CNTN2, COBLL1, COL11A1, COL18A1, COL4A1, COL4A2, COL4A5, COL5A3, COL6A2, COL9A1, COL9A2, COLEC12, COMMD6, CPED1, CRACD, CRACDL, CRB1, CREB5, CRIM1, CRIP1, CRISPLD2, CSF3R, CSRP1, CSRP2, CST3, CYFIP1, CYYR1, DAAM2, DACH1, DDAH2, DDIT4, DES, DOCK1, DOCK5, DOCK8, ECE2, EFHD1, EGFL7, ELOVL7, EMP2, ENC1, ENTREP1, EPHA4, EPS8, ERG, ERMN, ETNPPL, ETS1, FAM107A, FAM107B, FAM177B, FBXL7, FBXO32, FERMT1, FGD2, FHL5, FLI1, FLNA, FOS, FOSL2, FOXO1, FOXP2, FRMD4B, FSTL4, FYB1, GAD1, GAD2, GADD45B, GIMAP7, GJA1, GJA4, GLDN, GLI3, GLIS3, GLUD1, GNA14, GNAI2, GPCPD1, GPR34, GPR37, GPR85, GPRC5C, GRAMD1C, GRAMD2B, GRIP2, HECW1, HEG1, HEPACAM, HERPUD1, HES1, HEY2, HEYL, HIF3A, HIGD1B, HIP1, HLA-C, HOMER1, HPSE2, HS3ST4, HTRA1, IER3, IFI27, IFI44L, IFI6, IGF1, IGFBP2, IGFBP5, ILK, INPP5D, IRF2BP2, ISG15, ISYNA1, ITIH5, ITM2A, JAG1, JCAD, JUN, JUNB, KANK1, KAT2B, KCNH7, KHDRBS3, KLF6, LAMA2, LAMA4, LAMB2, LAMP2, LBH, LDB2, LDB3, LEF1, LHFPL3, LIFR, LIMS2, LMO2, LMOD1, LPAR1, LPAR6, LPCAT2, LRIG1, LRP10, LST1, LTBP1, LUZP2, MAG, MAL, MAML3, MAP3K20, MAP3K7CL, MARCKSL1, MECOM, MEGF11, MFAP4, MFGE8, MFSD2A, MGP, MLIP, MMD2, MOBP, MOG, MRGPRF, MSN, MSRB3, MT1F, MYLK, MYRF, NAMPT, NECAB1, NELL2, NFKBIA, NGEF, NHERF2, NHS, NHSL1, NIBAN1, NKAIN3, NOSTRIN, NPL, NR4A1, NR4A2, NRG1, NTNG1, OAF, OLFM3, OLIG2, OPALIN, OST4, PALMD, PAMR1, PARD3, PARD3B, PCDH15, PDE1A, PDE3A, PDLIM1, PDLIM3, PDLIM7, PHF21B, PHLDA2, PHLDB1, PHLDB2, PIP4K2A, PLAAT3, PLCB4, PLD1, PLEKHH1, PLEKHH2, PLN, PLPPR1, PLS3, PMP2, PMP22, PNRC1, PODXL, POLR2F, PON2, POU6F2, PPP1R3C, PRDM16, PRELP, PREX2, PRODH, PSME1, PTH1R, PTP4A3, PTPRB, PTPRM, PXK, RALY, RAMP2, RANBP3L, RASGEF1C, RASL12, RBFOX3, RBMS3, RBPMS, RCSD1, RELL1, RGCC, RGS20, RHOA, RIN2, RNF144B, RNF152, RPL12, RPL18A, RPS12, RPS17, RPS27L, RUNX1, RXFP1, S100A10, S100A4, S100B, SAMSN1, SASH1, SATB2, SBDS, SCD, SCRG1, SDCBP, SEMA3B, SEMA5A, SEPTIN4, SERPINB6, SERPING1, SFMBT2, SH3BGRL, SH3GL2, SHROOM4, SLAIN1, SLC12A7, SLC14A1, SLC17A7, SLC22A10, SLC22A3, SLC24A3, SLC25A18, SLC30A1, SLC30A10, SLC31A2, SLC35F3, SLC38A5, SLC39A8, SLC4A4, SLC5A11, SLC7A1, SLC9A9, SLIT3, SLX9, SMOC1, SMTN, SOD3, SOX6, SPON1, SRARP, SRGAP2, ST18, ST6GALNAC3, ST8SIA6, STK32A, STK33, STOM, STON2, STX1A, SV2B, SVIL, SYK, SYNE2, SYNPO2, SYPL1, TAFA1, TAGLN, TBC1D4, TBX18, TBXAS1, TCF7L2, TESPA1, TFPI, TGFB1I1, TGFBR1, TGFBR2, TGM2, THSD4, THSD7A, TIMP1, TLN1, TM4SF18, TMEM123, TMEM144, TMEM204, TMEM63A, TNFSF10, TNS2, TOB1, TPD52L1, TPM1, TPM2, TPM4, TTYH2, TUBB6, TYROBP, UACA, UBL5, UGT8, VAMP5, VCAN, VCL, VRK2, VSIR, VWC2, VWF, WDR1, WIF1, WTIP, WWTR1, XAF1, YAP1, YBX3, ZFHX4, ZFP36, ZNF385D, ZNF462, ZNF98, ZNRF3

Column: 41467_2023_43123_MOESM4_ESM.xlsx-Supplementary_Data_15-Unnamed_1
Caption: abstracts, as well as the NIH Molecular Imaging and Contrast Agent Database (MICAD) comprising 453**1**  Supplementary Data 1-37
Genes (41): ACY3, BAG3, C4A, CA12, CD180, CDKN1A, CHI3L2, CP, DRGX, EMILIN3, EMP1, F8A2, F8A3, FOXJ1, GPIHBP1, GTF2A1L, H3-7, H3C12, H3C2, H3C7, HMOX1, HSPB1, IL33R, IL4I1, KCNE4, LHFPL1, MAPK15, NQO1, PDYN, PGAM2, POLR2J2, PVALB, S100A8, S100A9, SERPINA3, SERPINE1, SFN, SLC38A5, SOCS3, SYT2, TJP3

Column: 41467_2023_43123_MOESM4_ESM.xlsx-Supplementary_Data_16-Supplementary_Data_16_Top_ranked_imageable_temporal_markers_during_early_embryonic_heart_development
Caption: abstracts, as well as the NIH Molecular Imaging and Contrast Agent Database (MICAD) comprising 453**1**  Supplementary Data 1-37
Genes (21): ANTXR1, BRD4, CKM, ENG, FN1, HSP90AA1, MGST3, MMP15, MT-ND1, MT-ND2, MT-ND3, MT-ND4, MT-ND4L, MT-ND5, MYH10, MYH6, MYH7, NDUFA3, NDUFB1, OXTR, YBX1

Column: 41467_2023_43123_MOESM4_ESM.xlsx-Supplementary_Data_16-Unnamed_1
Caption: abstracts, as well as the NIH Molecular Imaging and Contrast Agent Database (MICAD) comprising 453**1**  Supplementary Data 1-37
Genes (15): ANTXR1, BRD4, CKM, ENG, FN1, HSP90AA1, MGST3, MMP15, MYH10, MYH6, MYH7, NDUFA3, NDUFB1, OXTR, YBX1

Column: 41467_2023_43123_MOESM4_ESM.xlsx-Supplementary_Data_17-Supplementary_Data_17_Full_list_of_unique_imageable_regional_markers_of_early_embryonic_heart
Caption: abstracts, as well as the NIH Molecular Imaging and Contrast Agent Database (MICAD) comprising 453**1**  Supplementary Data 1-37
Genes (50): ALAD, ANTXR1, ATP1A1, ATP1B2, ATP5F1A, ATP5F1B, BAX, BRD2, BSG, CAMLG, CD36, CKM, CSPG4, CTSB, EDNRA, FTH1, GLUL, GSTO1, HK1, HSP90AA1, HSP90AB1, ITGAV, MDM2, MGST3, MMP15, MT-ND1, MT-ND4L, MT-ND5, MYH11, MYH6, MYH7, MYH7B, NDUFA1, NDUFAB1, NDUFB1, NDUFB2, NDUFS6, PIM1, PKM, PRDX1, SLC1A5, SLC2A1, SLC3A2, SLC6A9, SLC7A5, SNCA, SULT1E1, TARS1, TFRC, TOP1

Column: 41467_2023_43123_MOESM4_ESM.xlsx-Supplementary_Data_17-Unnamed_1
Caption: abstracts, as well as the NIH Molecular Imaging and Contrast Agent Database (MICAD) comprising 453**1**  Supplementary Data 1-37
Genes (48): ALAD, ANTXR1, ATP1A1, ATP1B2, ATP5F1A, ATP5F1B, BAX, BRD2, BSG, CAMLG, CD36, CKM, CSPG4, CTSB, EDNRA, FTH1, GLUL, GSTO1, HK1, HSP90AA1, HSP90AB1, ITGAV, MDM2, MGST3, MMP15, MYH11, MYH6, MYH7, MYH7B, NDUFA1, NDUFAB1, NDUFB1, NDUFB2, NDUFS6, PIM1, PKM, PRDX1, SARS1, SLC1A5, SLC2A1, SLC3A2, SLC6A9, SLC7A5, SNCA, SULT1E1, TARS1, TFRC, TOP1

Column: 41467_2023_43123_MOESM4_ESM.xlsx-Supplementary_Data_18-Supplementary_Data_18_Full_list_of_regional_and_cell_type_imageable_markers_of_adult_heart
Caption: abstracts, as well as the NIH Molecular Imaging and Contrast Agent Database (MICAD) comprising 453**1**  Supplementary Data 1-37
Genes (88): ABCB1, ABL1, AGT, ANPEP, ANTXR1, ATP5F1B, CACNA1C, CACNA1D, CACNA2D1, CALCRL, CD36, CHKA, CHRM3, EMCN, ENG, EPHX1, FN1, FOLR2, FTH1, FTL, GRIK2, GSTP1, HIF1A, HPGDS, HSP90AB1, HSPA1B, HSPA5, HSPA6, HTR4, IL1R1, IL1R2, INSR, ITGA1, ITGA10, ITGA8, ITGA9, ITPR1, ITPR2, KIT, LDLR, LGALS1, MGST3, MMP19, MT-ND1, MT-ND2, MT-ND3, MT-ND4, MT-ND4L, MT-ND5, MYH10, MYH11, MYH6, MYH7, MYO1F, MYO9B, NDUFA1, NDUFA11, NDUFA13, NDUFB10, NDUFB2, NDUFB7, NDUFB8, NDUFC2, NGFR, NLRP3, NPR3, NTRK3, P2RY14, PDE10A, PDE4B, PDE4D, PIM1, PPARD, PRKCA, PRKCE, PRKCH, PRKCQ, PRKD1, PTGDS, SLC16A10, SLC16A7, SLC5A3, TIPARP, TNC, VAMP2, VEGFA, VIPR1, YBX1

Column: 41467_2023_43123_MOESM4_ESM.xlsx-Supplementary_Data_19-Supplementary_Data_19_Adult_global_imageable_heart_cell_type_markers; 41467_2023_43123_MOESM4_ESM.xlsx-Supplementary_Data_19-Unnamed_3
Caption: abstracts, as well as the NIH Molecular Imaging and Contrast Agent Database (MICAD) comprising 453**1**  Supplementary Data 1-37
Genes (40): BCHE, C3, CA4, CD14, CD163, CD52, CD68, CLEC14A, CTSS, CXCR4, EMCN, ERBB3, F13A1, FASN, FPR1, GZMB, HK2, HP, IL2RG, ITGA8, ITGB4, ITGB8, KRT18, KRT19, KRT8, LRP2, MME, MRC1, MSLN, MYH11, MYH6, NTRK3, PECAM1, PPARG, PRKAR2B, PTGER3, PTPRC, S1PR1, SLCO4A1, TIE1

Column: 41467_2023_43123_MOESM4_ESM.xlsx-Supplementary_Data_20-Supplementary_Data_20_Full_list_of_disease_cell_type-specific_imageable_markers_in_2_human_heart_failure_HF_diseases
Caption: abstracts, as well as the NIH Molecular Imaging and Contrast Agent Database (MICAD) comprising 453**1**  Supplementary Data 1-37
Genes (188): ABCB1, ABCC2, ABCC3, ABCC4, ABCG2, ACE, ADRA1B, ADRB2, AGER, ALCAM, ALDH1A1, ANPEP, ATP1A4, ATP1B1, BCL2, BDKRB2, BIRC5, BSG, CACNA1A, CACNA1D, CACNA1S, CACNA2D2, CALCRL, CASP10, CD14, CD38, CEACAM1, CEACAM19, CHRNA7, CHRNE, CKM, CLDN4, CNR1, CNR2, CPT1B, CTSC, CTSL, CYP19A1, CYP1B1, CYP4A11, CYSLTR1, DRD3, EDNRA, EDNRB, ELANE, ESR1, F3, FGFR3, FOLR3, GABBR2, GABRA2, GABRE, GABRG3, GGT5, GLUL, GPC3, GPER1, GRIA1, GRIA2, GRIA3, GRIA4, GRIN2A, GRIN2B, GRM1, GRM3, GRM5, GRM7, GRM8, GSAP, GSTM2, HCRTR1, HRH4, HSPA12A, HSPA12B, HSPA5, HTR2A, HTR2B, HTR4, HTR7, IGF1R, IL11RA, IL2RB, ITGA1, ITGA10, ITGA11, ITGA2, ITGA3, ITGA4, ITGA6, ITGA7, ITGA8, ITGA9, ITGAL, ITGAV, ITGAX, ITGB5, MAOA, MCAM, MGST1, MME, MMP16, MUC13, MYH10, MYH11, MYH15, MYH6, MYO10, MYO15A, MYO16, MYO18A, MYO3A, MYO3B, MYO5B, MYO7B, NDUFB10, NDUFB3, NELL1, NOS1, NOS3, NPFFR2, NPY1R, NPY5R, NRP2, NTRK2, P2RX1, P2RX7, P2RY1, P2RY11, P2RY6, P2RY8, PARS2, PCYT1B, PDE10A, PDE4B, PDE4D, PDE5A, PECAM1, PKN3, PLA2G4A, PLAT, PPARG, PRKACB, PRKCB, PROM1, PRR5L, PTGDR, PTGDS, PTGS2, RAMP1, RYR1, RYR3, SELL, SLC16A12, SLC16A6, SLC16A9, SLC2A4, SLC36A2, SLC43A3, SLC44A5, SLC47A1, SLC6A1, SLC6A11, SLC6A12, SLC6A4, SLC7A11, SLC7A5, SLCO1B1, SLCO1C1, SLCO2A1, SLCO4A1, SLCO4C1, SLCO5A1, SNCA, SSTR2, ST3GAL5, TGFA, TIFAB, TK1, TNC, TNFRSF10A, TNFRSF21, TNFRSF25, TNFRSF8, TNR, TOP2A, UCK2, VEGFC, VIPR1

Column: 41467_2023_43123_MOESM4_ESM.xlsx-Supplementary_Data_20-Unnamed_6
Caption: abstracts, as well as the NIH Molecular Imaging and Contrast Agent Database (MICAD) comprising 453**1**  Supplementary Data 1-37
Genes (29): AGT, BDKRB1, C3, CKM, CXCL8, FOLR2, FTH1, GLUL, HP, HSPA1A, HSPA1B, HSPA5, KDR, KRT18, KRT19, KRT8, LDLR, LGALS1, LPL, MGLL, MGST1, MSLN, MYH6, MYH7, NDUFA12, NDUFAB1, NDUFV3, PECAM1, TNFRSF12A
